Paper: PMC2997852
Gene lists read by software from the paper's tables and supplementary files (Rummagene). Names were converted to human gene symbols, whatever the organism studied; row order is not kept.

Column: v1.xml-Table_1-Gene
Genes (28): BANK1, BLK, BLTP3A, CD226, ETS1, FCGR2A, ICA1, IFIH1, IKZF1, IL10, IRF5, ITGAM, JAZF1, NMNAT2, PTPN22, PTTG1, PXK, RASGRP3, SLC15A4, STAT4, TNFAIP3, TNFSF4, TNIP1, TREX1, TYK2, UBE2L3, WDFY4, XKR6

Column: v1.xml-Table_2-Gene
Genes (26): AFF3, BATF, BLK, CCL21, CCR6, CD247, CD40, CDK6, CTLA4, HLA-DRB1, IKZF3, IL2RA, IRF5, MACIR, POU3F1, PRKCQ, PTPN22, PXK, RBPJ, REL, SALL3, SH2B3, SPRED2, STAT4, TNFRSF14, UBASH3A

Column: v1.xml-Table_3-Gene
Genes (7): BANK1, CCN2, CD247, FAS, STAT4, TBX21, TNFSF4
